Gene lists read by software from the paper's tables and supplementary files (Rummagene). Names were converted to human gene symbols, whatever the organism studied; row order is not kept.

Genes (6): ERBB2, BRAF, RET, KRAS, MET, ALK
Column: Table_2.xlsx-Sheet1-Unnamed_18
Caption: Click here for additional data file

Genes (118): SPOUT1, ATP2C1, ACOT11, ADAMTSL1, ADAMTS5, ATG9B, BCAS1, ALG5, BAX, CACNA1E, ATXN2, ALDH1A3, AKT3, APLP2, TIGAR, ALK, ATR, BRCA1, ATP8B2, ARFGAP1, BCR, ARAF, BTRC, ARHGEF1, ANKRD13D, CATIP, ATP10B, ACTL6B, AKR1C1, BAP1, ADAMTS19, ABCF2, ACSL1, ANKRD30B, BRAF, CADM2, AP1G2, LSMEM1, ASH2L, CAMKK1, BMAL1, ANKRD27, ATM, ACP3, BLOC1S1, BTNL3, BRWD3, ABL2, ATP12A, ADAMTS12, AP1B1, APMAP, ANKRD36B, AGTPBP1, ANO2, BMPR1B, ALX4, ABL1, ABCC8, AMOT, ARHGAP40, ANKRD28, ARPC4-TTLL3, ATP10D, ACE, FIRRM, AXL, APPL2, ADAM33, BRF1, ARHGEF7, ATAD2B, ASXL2, C1orf35, BCL2, AP3B1, ATP6V0A2, AURKB, ASTN1, BCL2L11, ADD2, ADAMTS20, ACSM5, AURKA, BBS9, ADAM23, ACER2, BCAS2, ANK2, ARHGAP35, ARFRP1, AKT1, C9orf43, ABCA10, AKR1B10, ABCA8, AQP12A, AHCTF1, AK5, CACNA1D, ABCB7, ADAMTS16, AR, BRD2, BRCA2, APC, AGMAT, BSG, AKT2, ACSS3, APAF1, ALDH2, NOL4L, BRSK2, CACNA1A, C19orf38, ATXN7L2, ANKRD30A
Column: Table_1.xlsx-S1_List_of_1021_genes-Supplementary_Table_S1_List_of_target_regions_of_the_pan-cancer_1021-gene_panel
Caption: hybridization to custom-designed biotinylated oligonucleotide probes (Roche NimbleGen, Madison, WI) targeting 1,021 genes ( **Supplementary Table 1**)  Click here for additional data file

Genes (119): COASY, DDB1, COL5A2, CNOT3, COL9A1, CNTN1, CHD3, CTIF, CTSF, CCT6B, COL14A1, CGN, BTK, DLST, CASQ2, CDK8, CCND1, CCNE1, KASH5, CD9, BRD3, CCT3, GOLM2, DCLK2, CNTNAP3B, DKC1, DEPDC4, CCND2, CRTAM, COL5A3, C1QA, CISD3, DMD, CLEC16A, CBFB, CRTAP, DGKK, COPG1, CDK19, DIAPH1, CDK11A, CTNNA2, CHD4, COPA, DDX24, CSMD3, CDH18, CELA2B, COL19A1, BRD4, CNTNAP5, COL4A6, CDK4, CDKN2A, CDH26, CSN3, CEACAM20, EMSY, CYTH4, CATSPER2, CHD6, CARS1, COL5A1, CDK12, DHX9, CNGB3, CD1E, CHI3L1, CD300LF, COL16A1, CD5L, CDK18, COL1A1, CYP4A11, CNOT4, CARS2, CPA1, CCDC17, CNTN4, CPSF3, COL6A6, CDKN1B, CRYBG3, CECR2, CD274, CTCF, CNKSR2, CD99, COL25A1, DHDDS, CASP8, COL6A5, DCST1, CYP3A4, CDKN1A, C1S, CDK14, CDK6, CLINT1, CAPRIN1, CDH1, COL4A5, CPSF6, CASP8AP2, CNTN5, CDH24, DHCR24, CSPP1, CBX4, CBL, CSMD1, CSNK1E, CDS1, CCND3, CLCN7, CYP2A13, CDK13, DDX3X, CCDC159
Column: Table_1.xlsx-S1_List_of_1021_genes-Unnamed_1
Caption: hybridization to custom-designed biotinylated oligonucleotide probes (Roche NimbleGen, Madison, WI) targeting 1,021 genes ( **Supplementary Table 1**)  Click here for additional data file

Genes (118): ERBB2, FAM135B, FAM131B, CDKN2B, GAB3, FAM13C, FAN1, DMXL1, FLOT2, DOT1L, FUBP1, DMXL2, GALNT14, FATE1, F9, DRGX, EIF1AX, FAH, MICU3, EXOC5, ELL3, FDCSP, EFCAB5, GFRAL, DPP4, EPHA2, ESR1, EFCAB7, FSD2, FLT3LG, EXOC4, FSHR, DPP10, EPS8L3, FRMPD4, EXOC6, FOXJ2, DZANK1, DNMT3A, GKN2, DYSF, EYA4, FAM3A, ENPP2, FNIP2, FRG1, EZH2, FRMPD2, CTNNB1, EIF2B5, DNTTIP1, EIF4ENIF1, AGO2, EXTL3, ENTPD6, GLB1L3, CHEK2, FANCC, FRMD4A, EFNA5, ESD, ERBB4, EIF3E, ERG, EPHA3, DOCK11, ETV6, GIGYF1, ECHDC1, GALNT13, EEF1A1, FAM86B1, EDN1, DNAJC9, FNDC4, DDR2, EPB41L2, FBN2, DNAJC11, CSF1R, DNAH5, CHEK1, GIPR, DOCK3, FASTK, DDR1, EPHA5, FOLH1, CYRIA, FRG2B, FMN2, F8, FUNDC1, GAD2, GINS4, DUOX1, CRKL, FAM114A2, DNAH10, FAM177B, EPHB1, EIF3I, BRINP3, EFCAB6, ERCC1, EXOC7, FLNC, ETNK2, EIF4H, ERBB3, GABRD, EGFR, CYRIB, COL26A1, EPB41L4B, DNAH9, FMNL3, ELAVL3
Column: Table_1.xlsx-S1_List_of_1021_genes-Unnamed_2
Caption: hybridization to custom-designed biotinylated oligonucleotide probes (Roche NimbleGen, Madison, WI) targeting 1,021 genes ( **Supplementary Table 1**)  Click here for additional data file

Genes (120): HNF4A, GATA3, GPAT2, H3C2, GRIK2, KIFAP3, CEMIP, FCGR2A, IKBKE, KLHL14, IL27RA, TMEM94, ITM2A, ADGRD1, HCN1, KCNAB2, GAB2, IGSF9, ARHGAP45, KIR2DL3, FLT1, KRT9, FCGR2B, CRACDL, KCNQ2, KRTAP5-5, KIF26B, KIFC1, GNAS, HAUS5, KDM4A, KMT2C, ITPKB, KDM6A, HAAO, HPS3, FAT1, HECW2, GPATCH2, HAP1, KTN1, GNAQ, IFT172, IL1RAPL1, ITPR1, MROH2B, HAUS6, KMT2B, GUCY2C, LGALS13, KIAA1191, FCGR3A, HID1, LCN10, FGFR2, IL11RA, KIF13A, IL13RA2, KLK1, ITIH1, FOXA1, LCTL, HOMER2, LARP1, KRT2, GNPTAB, HECW1, ITGA8, TMEM131L, FLT3, FGFR1, LETM1, GMDS, KLHL1, FGFR4, FLCN, HYDIN, HSPA12B, RUBCN, FBXW7, DRC11, FLT4, HLA-DRB5, HLA-DRB1, HPS4, LIPN, GPS2, LILRB4, HMCN1, HSPD1, INPP5J, ITFG2, HDAC6, KCNH6, KIF5B, KIR3DL3, GLYR1, LARGE2, LCT, INHBA, HECTD4, KIF1B, GNA11, KEAP1, FGFR3, GUCY1A1, GOLGA4, ADGRD2, ELP1, L3MBTL1, GRIA3, ADGRA3, ITLN2, IMPG1, LILRB3, KIAA0319, ADGRG5, IBSP, ITGA9, FOXL2
Column: Table_1.xlsx-S1_List_of_1021_genes-Unnamed_3
Caption: hybridization to custom-designed biotinylated oligonucleotide probes (Roche NimbleGen, Madison, WI) targeting 1,021 genes ( **Supplementary Table 1**)  Click here for additional data file

Genes (120): LRP2, MORN1, JAK2, MED23, HGF, NFE2L2, MYOM1, MYH8, MLPH, MYCBP2, NLGN3, MDN1, MRPL1, NTM, INPP4B, MSI1, LPCAT4, NXF1, NAV3, KIT, MAST1, NCOR1, LRRC7, NMI, KRAS, MRPL24, IDH2, MYH4, MICALL1, JAK3, MYL6, MBIP, NAT10, MAP4K1, KDR, LRSAM1, MAP2, NLRP4, NUTM1, ADGRL3, CARMIL3, IL7R, NEK5, LRRFIP2, NACAD, MTA2, IRS2, MYBPC2, NELL1, MYL5, KMT2C, LRBA, IDH1, HDAC4, NUDCD2, NRXN2, MUC5B, MYH9, NCF2, NCOR2, MAP3K1, NIPBL, MAPKAPK3, MGAM, MEFV, HDAC1, MYB, MID1, NOS2, NRXN1, NBPF1, MAP2K4, NBPF10, NLRC3, MCOLN2, MAPRE3, MAP2K1, NWD1, LRRD1, LUC7L2, NT5C3B, MIER2, METTL5, MTR, METTL14, IGF1R, LRRC72, MAP2K2, NOS1, MAN2A1, MTM1, LRP1B, MRPS18B, NUP205, NCKAP1, MAPK3, MYO3A, NOP2, HRAS, LUZP4, LTBP1, NARF, NUP210, LRP4, MYLK2, MAPK1, MCF2L2, MYH15, MTTP, MAEL, MUS81, MAGI1, MBTPS2, MYH2, LMAN1L, MORC1, LMBR1L, JAK1, MDGA2, LRRC2
Column: Table_1.xlsx-S1_List_of_1021_genes-Unnamed_4
Caption: hybridization to custom-designed biotinylated oligonucleotide probes (Roche NimbleGen, Madison, WI) targeting 1,021 genes ( **Supplementary Table 1**)  Click here for additional data file

Genes (118): POM121L12, PHF20L1, MED12, PDE1C, RAB3GAP2, MET, PRKACA, OTOGL, PHYH, PRUNE1, MSH2, PAEP, PDIA5, OR4A15, MYD88, PLOD3, PGAP1, P4HB, PCLO, PARP4, NF2, PABPC4, PAGE1, MS4A1, PRKCD, PPDPF, NF1, MITF, PKHD1, PEX6, RAB6A, MTOR, PREB, PCK2, MLH3, PSG2, MSH6, RAC2, OCA2, OR4C6, PDCD6, OBP2A, OR5L2, MSH3, RAB1B, PDILT, POTEG, PPFIBP2, PTPRD, PSG5, PRKN, PCNT, OR2T4, PTGES3L-AARSD1, PLK2, PIP4K2C, PIWIL1, PI4KB, POLR3GL, PLEC, PSMC4, MLH1, POLRMT, PDE4DIP, POLE, PQBP1, PRKAG3, PREX2, PCNX2, PLCB4, QRICH2, MYC, PTPRA, PTPN13, MDM2, PKD1L2, PCSK5, PTCD3, PLXNA1, PRSS1, PYHIN1, POLR3B, PLCZ1, PHACTR3, PSMC6, PPIL2, OSBPL10, PKLR, PTBP3, PACS2, PIP5K1C, PPA1, PPEF1, OR6F1, PSTPIP1, PCYT1A, NOTCH2, HACD3, PSIP1, PPP1R17, PPP4R4, MPL, PLAC8, OTOA, PTGS2, PTPRM, PRKX, OVCH1, PRRX1, POLR2J, NOTCH1, PDRG1, MDM4, POLDIP2, PRKDC, MCL1, OBP2B, PDE2A
Column: Table_1.xlsx-S1_List_of_1021_genes-Unnamed_5
Caption: hybridization to custom-designed biotinylated oligonucleotide probes (Roche NimbleGen, Madison, WI) targeting 1,021 genes ( **Supplementary Table 1**)  Click here for additional data file

Genes (117): SGIP1, PTCH2, REC8, SEH1L, RYR2, RBMX, SLC26A3, SPATA13, PIK3R1, PALB2, SEMA6A, SH3BGR, SLC25A1, PIK3R2, SCN7A, PSMB5, OBI1, ST6GALNAC1, NRAS, SLC45A1, SLC17A8, RPTOR, SIM1, SF3B3, SIDT2, PRKAA1, RREB1, PDGFRB, RPUSD4, SGCZ, NTRK1, PMS1, SIK3, SPINT1, SCN3A, RFX3, SELP, SLC43A1, RYR3, RPS5, RRP7A, SSBP3, ST18, PDK1, SAG, SLC35B4, RASEF, SERPINA7, REG1B, SIM2, SDK2, PIK3CA, SF1, SEC24B, RCC1, SI, PIK3CB, SCN10A, SPAG16, SLC6A5, RERE, SETD1B, RELN, SLC38A4, SRRT, PTCH1, PSMB1, RARB, SLC2A2, PMS2, PDGFRA, RUNX1, SLC5A1, SGPL1, SAFB2, SPTA1, SPPL3, SAMD8, COP1, SHISA4, SPPL2A, RPS6KA1, SLC25A30, SEC14L4, SLC4A10, RBM6, SGK1, SLC30A5, SLCO5A1, SH3PXD2A, SLC4A4, SAGE1, SF3B1, RUNDC3A, SETD2, SLC13A3, SLC8A1, SLC35B2, SMTN, RALBP1, NOTCH3, SCN9A, SH2D3A, RPL22, SF3B6, SLC38A5, SSH2, SPART, NOTCH4, SNTG1, RPL36A, RAPGEF2, NTRK3, SPRED1, RNF215, SLC17A6, SORCS3
Column: Table_1.xlsx-S1_List_of_1021_genes-Unnamed_6
Caption: hybridization to custom-designed biotinylated oligonucleotide probes (Roche NimbleGen, Madison, WI) targeting 1,021 genes ( **Supplementary Table 1**)  Click here for additional data file

Genes (119): TYRP1, TJP3, TCF20, TBX15, TGM2, TUBGCP4, STAT3, U2AF1, U2AF2, THOC1, TBC1D1, TBX22, STAT4, TMX3, UCHL3, STAG2, SLC38A12, SYNE1, TYK2, RICTOR, TUBA3C, TTN, TIMM44, SULT1A4, TIMP3, TARBP1, TMEM145, RNF43, TBX3, SMO, TNR, TAF6, TNN, UMOD, TRIO, TMEM247, TERT, UCK2, TP53BP1, TFDP1, TPCN1, TRUB1, SMARCA4, TCP11, TGDS, TMEM80, UBE2Q1, SUPT6H, UBE4B, UGT8, TLE1, RAF1, STK31, TBC1D21, TGM5, ROS1, TRIML1, TSGA10, SYCP2L, TBL1X, TESC, THBS2, TRIM51, TRIP11, THSD7A, TEX35, TMTC4, SRC, TBC1D5, SUPT5H, TRPC5, TPH2, TRIM58, RB1, TIMD4, RHOA, TNFSF4, RET, TEK, TNNT1, TPMT, TAF1B, SYNE2, TUBGCP5, STK11IP, THEM5, TMEM132D, TTF2, STK11, UBASH3A, TNS3, STX3, TMEM120B, TRMT112, RARA, SYNJ2, STAT1, RPS6KB1, TSR2, TSKS, TNFAIP6, TMED8, TRIM33, TLL1, TBP, TSPAN12, STAT6, RHEB, TCF4, TMEM87A, ULK3, SMARCB1, TPTE, TBC1D3, PTPN11, ROCK1, THSD7B, TMC2, PTEN
Column: Table_1.xlsx-S1_List_of_1021_genes-Unnamed_7
Caption: hybridization to custom-designed biotinylated oligonucleotide probes (Roche NimbleGen, Madison, WI) targeting 1,021 genes ( **Supplementary Table 1**)  Click here for additional data file

Genes (61): VILL, XRCC1, SYK, USP34, WLS, ZNF711, TOP1, WDR44, XPO5, ZNF614, VHL, ZNF143, ZNF705G, WAS, ZNF705B, VPS13A, VEGFA, ZFC3H1, ZSWIM8, VIT, ZNF687, ZNF512B, TP53, UNC13D, VAV1, WDTC1, VPS33B, CFAP251, CFAP44, XBP1, WWP2, UNC13A, ZDHHC11, USP12, ZNF350, ZNF385A, UNC5D, ZC3H7B, ZAP70, WDR72, ZNF804B, WDR62, TSC1, ZC3H13, WSCD2, VSIG4, XPO1, XPO4, USP45, ZNF414, TSC2, ZMYM4, ZNF563, TSLIG1, USP39, USP48, TMPRSS2, ZNF541, ZFR, VEZF1, WASL
Column: Table_1.xlsx-S1_List_of_1021_genes-Unnamed_8
Caption: hybridization to custom-designed biotinylated oligonucleotide probes (Roche NimbleGen, Madison, WI) targeting 1,021 genes ( **Supplementary Table 1**)  Click here for additional data file

Paper: PMC7991722
